Paper: PMC3319590
Source: Rummagene, which extracts columns of genes from supplementary tables. Genes are given as human symbols even where the study used another organism, and not in the table's order.

Column: pone.0034447.s016.xls-hEB_UP_X2_123_geneNames-Unnamed_1
Caption: and hESCs (Table S4), while 123 genes were conserved in Xins and hEB populations (**Table S5**)  S. mediterranea-Human orthologs expressed in irradiation-insensitive Xins and hEB cell populations.(XLS)  Click here for additional data file
Genes (123): ABCA1, ABI2, AGL, ALDH1A2, ANKRD50, ARID3A, ASCC2, ATP10D, ATP11C, ATP1A2, ATP2B1, BNC1, CACNA1A, CAMK2G, CAPN6, CASP7, CDS2, CHRNA3, CLCN6, CLK2, CNN3, CNOT6, COL17A1, COL3A1, CPD, CTDSPL, DDHD1, DHX40, DIP2C, DLG1, DNAJB4, DNAJC5, DST, DYNLL1, DYRK1A, EDEM3, EFHC1, EPHA7, EXOC6, FGFR2, FOXK1, GAS2L3, GATA3, GLB1, GLS, GOLGA2, GPHN, GRIK3, HDHD5, IFT172, IFT46, IFT57, KCNC3, KCNQ2, KIF1B, KIF3B, LRRC8B, LUC7L, MAPK8, MEIS1, MOK, MPDZ, MSH2, MSI2, MYO7A, MYOF, NCALD, NEDD4L, NFIL3, NT5C2, OSBPL11, OSBPL9, PCBP3, PEDS1, PFKM, PICALM, PIK3R3, PKD2, POGLUT3, PPFIA1, PPP1R9A, PPP2R3A, PPP3CB, PRDM1, PRKG1, PTPRN2, PYGB, RAB30, RECQL5, RNF19B, RPTOR, SARDH, SLC12A6, SLC35B2, SLC35B3, SLC39A6, SLC6A9, SLIT2, SLK, SPG21, SRI, STK32B, STK38, STOM, STXBP1, SYT9, THBS4, THRA, TMEM184B, TMEM67, TPM1, TRAPPC2, TRIM37, TTLL7, TULP3, UBE2J2, UBE3A, UNC50, UTRN, VPS53, ZDHHC20, ZFAND4, ZNF700

Column: pone.0034447.s016.xls-hEB_UP_X2_123_geneNames-Unnamed_2
Genes (122): ABCA1, ABI2, AGL, ALDH1A2, ANKRD50, ARID3A, ASCC2, ATP10D, ATP11C, ATP1A2, ATP2B1, BNC1, CACNA1A, CAMK2G, CAPN6, CASP7, CDS2, CHRNA3, CLCN6, CLK2, CNN3, CNOT6, COL17A1, COL3A1, CPD, CTDSPL, DDHD1, DHX40, DIP2C, DLG1, DNAJB4, DNAJC5, DST, DYNLL1, DYRK1A, EDEM3, EFHC1, EPHA7, EXOC6, FGFR2, FOXK1, GAS2L3, GATA3, GLB1, GLS, GOLGA2, GPHN, GRIK3, HDHD5, IFT172, IFT46, IFT57, KCNC3, KCNQ2, KIF1B, KIF3B, LRRC8B, LUC7L, MAPK8, MEIS1, MPDZ, MSH2, MSI2, MYO7A, MYOF, NCALD, NEDD4L, NFIL3, NT5C2, OSBPL11, OSBPL9, PCBP3, PEDS1, PFKM, PICALM, PIK3R3, PKD2, POGLUT3, PPFIA1, PPP1R9A, PPP2R3A, PPP3CB, PRDM1, PRKG1, PTPRN2, PYGB, RAB30, RECQL5, RNF19B, RPTOR, SARDH, SLC12A6, SLC35B2, SLC35B3, SLC39A6, SLC6A9, SLIT2, SLK, SPG21, SRI, STK32B, STK38, STOM, STXBP1, SYT9, THBS4, THRA, TMEM184B, TMEM67, TPM1, TRAPPC2, TRIM37, TTLL7, TULP3, UBE2J2, UBE3A, UNC50, UTRN, VPS53, ZDHHC20, ZFAND4, ZNF700

Column: pone.0034447.s007.xls-Smed_Human_homologousGenes_fina-Human_Gene
Caption: gene pairs, or approximately 10% and 8% of S. mediterranea and human genes, respectively (**Dataset S7**)  Excel spreadsheet of S. mediterranea -Human orthologs. (XLS)  Click here for additional data file
Genes (1706): A1CF, AAK1, AARS1, AASS, ABCA1, ABCA10, ABCB4, ABCB5, ABCB7, ABCC1, ABCC12, ABCC2, ABCD2, ABCD3, ABCE1, ABCF2, ABCG2, ABCG4, ABHD16B, ABHD3, ABHD5, ABI2, ACAA2, ACADS, ACADVL, ACBD3, ACBD5, ACBD7, ACER3, ACLY, ACO2, ACOX3, ACSBG2, ACSL1, ACSL3, ACSL4, ACSS2, ACSS3, ACTN2, ACTR1B, ACTR3, ACVR1B, ACVR2B, ADAM10, ADAM17, ADARB2, ADCY4, ADCY9, ADD1, ADGRG6, ADHFE1, ADIPOR1, ADIPOR2, ADRB1, ADRM1, ADSS2, AFG1L, AFG3L2, AGBL3, AGBL5, AGL, AGO3, AGPS, AHCYL2, AIMP1, AK2, AK7, AK9, AKT3, ALAD, ALAS1, ALDH1A2, ALDH1A3, ALDH3A2, ALDH4A1, ALDH6A1, ALDH7A1, ALDH9A1, ALDOB, ALG2, ALX1, AMDHD1, AMMECR1, AMPD1, AMPD3, AMT, ANK3, ANKAR, ANKRD13A, ANKRD29, ANKRD42, ANKRD50, ANO3, ANO4, ANO5, ANO6, ANP32E, ANXA10, AP1G1, AP1M2, AP1S2, AP2A2, AP2B1, AP2M1, AP2S1, AP3B1, AP3D1, AP3M2, AP3S1, ARCN1, ARF4, ARFGAP2, ARFGEF1, ARG2, ARHGEF6, ARHGEF7, ARHGEF9, ARID3A, ARIH1, ARL1, ARL8B, ARMC3, ARMC8, ARNT, ARPC2, ARPC5L, ASCC1, ASCC2, ASCC3, ASF1A, ASH1L, ASL, ASNSD1, ATAD2, ATF1, ATG3, ATG4A, ATG7, ATIC, ATL2, ATOSA, ATP10B, ATP10D, ATP11B, ATP11C, ATP13A1, ATP13A3, ATP1A2, ATP2A2, ATP2B1, ATP2C1, ATP5F1C, ATP6V0A1, ATP6V0C, ATP6V0D1, ATP6V1A, ATP6V1B1, ATP6V1H, ATP7A, ATP8A1, ATP8B1, ATP9A, ATRX, ATXN3L, AURKA, AURKB, B4GALT1, BARHL2, BAZ2B, BBS4, BBS5, BCHE, BCKDHA, BCKDHB, BCL11A, BEST3, BHMT, BICD2, BIRC2, BIRC6, BLTP1, BMPR2, BNC1, BOLL, BORCS5, BPNT1, BPTF, BRAF, BRD3, BRD4, BRDT, BRPF1, BRSK1, BTAF1, BTBD1, BTBD10, BTBD9, BTRC, C16orf46, C1QTNF7, C1QTNF9, C1orf141, C5orf22, C6orf120, CACNA1A, CACNA1D, CACNA1G, CACNA1S, CACNA2D1, CACNA2D4, CACNB1, CALR, CAMK1D, CAMK2G, CAMK4, CAMTA1, CAND1, CAPN6, CAPN9, CAPRIN1, CAPS2, CAPSL, CAPZB, CASD1, CASP6, CASP7, CAT, CCDC102B, CCDC141, CCDC47, CCDC6, CCDC82, CCNL1, CCNYL1, CCR2, CCT2, CCT3, CCT5, CCT7, CD109, CD2AP, CDC14A, CDC27, CDC42BPA, CDC50A, CDC5L, CDCA3, CDH7, CDK1, CDK11A, CDK13, CDK14, CDK17, CDK5, CDK5RAP1, CDK7, CDK8, CDKL4, CDS2, CELF3, CELF4, CEP120, CERT1, CFAP161, CFAP20, CFAP298, CFAP43, CFAP44, CFAP52, CFAP58, CFAP61, CGN, CHD2, CHD4, CHD8, CHD9, CHMP2A, CHMP2B, CHMP3, CHRNA3, CHRNA5, CHRNA6, CHRNB3, CIC, CKS1B, CLCN4, CLCN6, CLGN, CLINT1, CLK2, CLK3, CLPB, CLPTM1L, CLPX, CLUH, CLXN, CMC1, CMPK1, CNKSR2, CNN3, CNNM2, CNOT11, CNOT4, CNOT6, CNOT7, CNOT9, CNTRL, COA4, COG3, COL11A1, COL17A1, COL19A1, COL1A2, COL24A1, COL3A1, COL4A4, COL4A6, COPA, COPB1, COPB2, COPS5, COQ2, COQ3, COQ7, COQ8A, COX11, COX5A, CPD, CPLX4, CPNE3, CPNE8, CPNE9, CPO, CPOX, CPS1, CPSF4, CPSF6, CPT1B, CRAT, CREB3L1, CRX, CRYM, CS, CSK, CSNK1A1, CSNK1E, CSNK1G3, CSNK2A1, CSTF1, CSTF2T, CSTF3, CTDP1, CTDSP2, CTDSPL, CTDSPL2, CTNNA2, CTNNB1, CTNNBL1, CTR9, CTSB, CTSC, CTSL, CTSV, CTTN, CUL3, CUL4A, CUL5, CYB5B, CYBRD1, CYP20A1, CYRIB, DAW1, DBX2, DCAF1, DCK, DCLK1, DCLK3, DCTD, DCUN1D1, DDAH1, DDC, DDHD1, DDHD2, DDOST, DDX1, DDX11, DDX18, DDX20, DDX23, DDX27, DDX31, DDX42, DDX46, DDX5, DDX51, DDX55, DEGS1, DENND5B, DEPDC5, DERL2, DGAT1, DGKB, DHODH, DHRS12, DHTKD1, DHX15, DHX30, DHX40, DIDO1, DIP2C, DIS3, DLAT, DLG1, DLX6, DMGDH, DNAAF10, DNAH1, DNAH10, DNAH2, DNAH5, DNAH7, DNAH9, DNAI1, DNAI2, DNAI4, DNAJA1, DNAJA3, DNAJB11, DNAJB14, DNAJB4, DNAJC10, DNAJC12, DNAJC13, DNAJC17, DNAJC19, DNAJC2, DNAJC3, DNAJC5, DNAL1, DNALI1, DNM3, DOCK11, DOCK5, DOCK7, DOP1A, DPAGT1, DPF3, DPM1, DPYD, DPYS, DRC11, DRC5, DRC8, DRG2, DST, DSTYK, DVL3, DYNC1H1, DYNC1I2, DYNC2H1, DYNLL1, DYNLRB2, DYNLT1, DYRK1A, DYRK2, EAPP, ECHS1, EDEM2, EDEM3, EDRF1, EFHC1, EFTUD2, EHD1, EHD3, EIF2S3, EIF3D, EIF3E, EIF3I, EIF3L, EIF3M, EIF4A1, EIF5A, EIF5B, ELAVL2, ELAVL4, ELF2, ELOVL4, ELP3, EML1, EML5, EML6, ENO1, ENOSF1, ENTHD1, ENTPD5, EP300, EPB41L3, EPC1, EPHA1, EPHA6, EPHA7, ERCC3, ERCC6, ERGIC2, ERGIC3, ERH, ERLIN1, ERMP1, ERO1B, ESRP1, ETFB, ETFDH, ETHE1, ETNK1, ETNPPL, ETV1, ETV5, EVI2A, EWSR1, EXOC6, EXT2, EYA3, EYS, F9, FAH, FAM135A, FAM91A1, FANCM, FARP2, FARSB, FAS, FAT1, FAT2, FCGR1A, FCHO2, FECH, FEM1C, FER1L6, FGFR2, FH, FHOD3, FILIP1L, FIP1L1, FKBP4, FKBP5, FLI1, FLNA, FLNC, FLOT2, FLVCR1, FMNL2, FNTA, FOXA2, FOXC2, FOXI1, FOXJ2, FOXK1, FOXN2, FOXN3, FRA10AC1, FRYL, FZD4, G3BP1, G6PC2, GABARAPL1, GABPA, GABRR2, GALC, GALK2, GALNT1, GALNT10, GANC, GART, GAS2L3, GATA2, GATA3, GATA6, GATM, GBA2, GBE1, GCLC, GDI2, GET3, GFI1, GFM1, GFM2, GFPT1, GFRA2, GGPS1, GLB1, GLCE, GLDC, GLI3, GLIPR1L1, GLOD4, GLRX3, GLS, GLUD2, GMDS, GMFB, GMPS, GNAI1, GNAL, GNAO1, GNAQ, GNAS, GNB4, GNL2, GNPDA2, GOLGA2, GORASP2, GPAT4, GPATCH1, GPHN, GPI, GPR107, GPR137C, GRIA2, GRIA4, GRIK3, GRK3, GRM3, GRPEL2, GSK3B, GSPT1, GSR, GTF2A1, GTPBP10, GYG1, GYPA, GYS2, HACD2, HACL2, HADH, HADHA, HADHB, HAL, HARS1, HBS1L, HCCS, HCFC1, HCN1, HDAC2, HDAC6, HDAC8, HDAC9, HDHD5, HEATR5A, HEATR5B, HECTD1, HELQ, HERC1, HERC2, HERC4, HEXA, HGD, HGSNAT, HIBADH, HIBCH, HID1, HIPK3, HMGCLL1, HMGCS1, HNF4G, HNRNPA3, HNRNPDL, HNRNPLL, HNRNPU, HOXA4, HOXC10, HPRT1, HSD17B10, HSD17B4, HSDL2, HSP90B1, HSPA5, HUWE1, IARS1, IARS2, ICA1L, IDH1, IDH2, IDH3A, IDH3B, IFIH1, IFT172, IFT38, IFT46, IFT52, IFT57, IFT70A, IFT80, IFT88, IKBIP, IL9, IL9R, IMPDH1, ING5, INO80, INPP5J, IPO5, IQCH, IQGAP1, IRX6, ISL1, IST1, ISY1, ITCH, ITGA6, ITGB1, ITK, ITPKB, ITPR2, ITSN2, IVD, JADE3, JMJD6, KAT2B, KAT5, KAT6B, KAT8, KATNA1, KATNAL1, KATNIP, KCNA1, KCNA7, KCNAB1, KCNAB2, KCNB2, KCNC1, KCNC2, KCNC3, KCND1, KCND3, KCNH7, KCNH8, KCNIP1, KCNK1, KCNK10, KCNK9, KCNN2, KCNQ2, KCNQ5, KCNT2, KDELR2, KDM2A, KDM2B, KDM3A, KDM4C, KDM5B, KDM6A, KIAA0513, KIF1B, KIF21A, KIF26A, KIF27, KIF2A, KIF3A, KIF3B, KIF5A, KIF6, KIF7, KIFAP3, KIZ, KLC1, KLF3, KLHL2, KLHL20, KMO, KMT2D, KMT2E, KPNB1, KYAT3, LAMA3, LAMB1, LAMC1, LARGE1, LARP1, LARP1B, LARS2, LDB1, LDHC, LEF1, LETM2, LHX9, LIAS, LIG1, LIMK1, LIMS1, LIN7C, LIN9, LIPF, LMAN1, LMBRD2, LMNB1, LMO3, LNPEP, LONP2, LOXHD1, LPA, LPCAT1, LPIN2, LRCH3, LRRC32, LRRC34, LRRC39, LRRC49, LRRC58, LRRC7, LRRC8B, LRRIQ1, LRSAM1, LRWD1, LSG1, LSM14B, LTA4H, LUC7L, MACO1, MADD, MAGEB4, MAGI2, MAGT1, MAK, MAN1A1, MAN2A1, MANEA, MAP2K2, MAP2K4, MAP2K5, MAP3K13, MAP3K3, MAP3K5, MAP4K4, MAP4K5, MAPK1, MAPK8, MAPKAPK2, MAPRE2, MARCHF5, MARCHF6, MARF1, MARK2, MARK3, MAST3, MAT2A, MBTPS1, MCAT, MCCC1, MCEE, MCM2, MCM3, MCM4, MCTP2, MCTS1, MCU, MDH1, MDN1, ME1, ME2, MED13, MEF2D, MEGF9, MEIS1, MEIS2, METTL14, METTL3, METTL8, MFSD1, MFSD11, MFSD6, MIB1, MICU1, MKNK1, MMAA, MMP3, MMUT, MNS1, MOB1A, MOGS, MOK, MORN5, MPC1, MPC2, MPDZ, MPI, MRPS9, MSH2, MSH4, MSH6, MSI2, MSN, MSRB3, MSX2, MTA3, MTHFD1, MTHFD1L, MTIF2, MTM1, MTMR3, MTMR6, MTOR, MTR, MTREX, MYCN, MYH10, MYH3, MYH6, MYL12B, MYL5, MYNN, MYO1D, MYO1E, MYO5C, MYO6, MYO7A, MYO9A, MYOF, NAA16, NABP1, NADK2, NAE1, NAMPT, NAP1L1, NAPEPLD, NARS1, NAV3, NBEA, NBEAL1, NCALD, NCAPH, NCBP1, NDUFA12, NDUFA5, NDUFA9, NDUFS1, NDUFS2, NDUFS8, NDUFV1, NDUFV2, NEB, NEDD4L, NEK1, NEK11, NEK7, NET1, NEXMIF, NF1, NFIA, NFIL3, NFS1, NFXL1, NFYB, NIPA2, NIPAL1, NIPBL, NKX6-1, NLK, NLRP10, NLRP14, NME9, NMNAT1, NMT2, NNT, NOAZFP, NOVA1, NPEPPS, NPLOC4, NPM1, NPR1, NPR2, NR4A3, NR5A2, NRG4, NRP1, NSD1, NSF, NT5C2, NT5C3A, NUBPL, NUCB2, NUDT21, NUDT6, NUDT9, NUMB, OAT, OCA2, ODAD2, OGA, OGDHL, OLA1, ONECUT1, OPA1, OPLAH, ORC1, ORMDL1, OSBP, OSBPL11, OSBPL1A, OSBPL2, OSBPL3, OSBPL9, OSR2, OSTF1, OTP, OTX2, OVOL1, OVOL2, OXCT1, P4HB, PABPC1, PAH, PAICS, PAK3, PAK5, PAPOLG, PAPSS1, PARD6B, PARG, PARP11, PARP4, PAX6, PAX8, PBRM1, PBX3, PCBD2, PCBP3, PCCA, PCDH11X, PCDHAC2, PCDHB11, PCDHGC3, PCIF1, PCK1, PCK2, PCMT1, PCNX1, PCSK1, PCSK2, PCSK5, PCYT2, PDCD4, PDE11A, PDE1A, PDE2A, PDE7A, PDHA1, PDHB, PDIA4, PDIA5, PDK1, PDK3, PDS5B, PEDS1, PEPD, PFAS, PFKFB2, PFKM, PGD, PGM2, PGM3, PGRMC2, PHACTR1, PHACTR2, PHF12, PHKA2, PHTF1, PHYKPL, PI4K2B, PI4KB, PIAS1, PICALM, PICK1, PIEZO1, PIF1, PIGA, PIGG, PIGK, PIGN, PIGS, PIK3C2A, PIK3C3, PIK3R3, PIM1, PIM3, PIP4K2A, PIP4P1, PIP5K1B, PISD, PITPNA, PITPNB, PITPNM1, PITRM1, PITX2, PIWIL4, PKD2, PKD2L2, PKM, PKN2, PLAC8, PLCB4, PLCE1, PLCL1, PLD1, PLEKHF2, PLK1, PLK4, PLOD2, PLPP1, PLPP2, PLS1, PLSCR3, PLSCR5, PM20D2, PMM1, PMPCA, PMPCB, POGLUT3, POLA1, POLK, POLR2A, POLR2B, POLR2C, POLRMT, POU2F3, POU6F2, PPARG, PPFIA1, PPFIA2, PPIC, PPIL2, PPIL3, PPIL6, PPIP5K2, PPM1A, PPM1B, PPM1D, PPME1, PPP1CB, PPP1R12A, PPP1R16B, PPP1R9A, PPP2CA, PPP2R1B, PPP2R2B, PPP2R3A, PPP2R3C, PPP2R5C, PPP2R5D, PPP3CB, PPP3R1, PPP4C, PRDM1, PRDX2, PRDX4, PRG4, PRKACA, PRKAG1, PRKAR1A, PRKCD, PRKCG, PRKG1, PRKX, PRMT5, PROS1, PROX2, PRP4K, PRPF40A, PRPS2, PRPSAP2, PRR14L, PSEN1, PSMA1, PSMC5, PSMC6, PSMD11, PTBP3, PTCD1, PTDSS2, PTEN, PTF1A, PTK7, PTPN11, PTPN9, PTPRA, PTPRD, PTPRN2, PTPRR, PTPRS, PUM2, PYGB, PYROXD1, RAB10, RAB11A, RAB1A, RAB1B, RAB27B, RAB2A, RAB2B, RAB30, RAB33B, RAB3C, RAB3D, RAB4A, RAB5A, RAB5B, RAB6A, RAB7A, RABGAP1, RABGAP1L, RABGGTB, RABL6, RAC3, RAD54B, RAD54L, RALA, RANBP3L, RAPGEF4, RARS1, RASGRF2, RBBP5, RBKS, RBM17, RBM24, RBM46, RBMS1, RBX1, RCN1, RCOR3, RECQL5, REEP5, RELCH, RER1, REV1, RFC2, RFC3, RFC4, RFX3, RGS13, RGS17, RHAG, RHBG, RHOA, RHOT1, RIC1, RIMBP2, RIMS3, RNF128, RNF133, RNF150, RNF19B, RNF2, RNF20, RNF44, RNF5, RNF7, RNGTT, ROS1, RP2, RPE, RPIA, RPL11, RPL19, RPL26L1, RPL27A, RPL3, RPN1, RPP38, RPS14, RPS5, RPS6KA3, RPS9, RPTOR, RPUSD1, RRM1, RSPH3, RSPH4A, RSPRY1, RSU1, RTCB, RTN1, RTN4, RUVBL1, RXRB, RYK, RYR2, RYR3, SACM1L, SAMD13, SAMD4B, SARDH, SCAF8, SCAI, SCAMP5, SCCPDH, SCN1A, SCN8A, SCO1, SCYL2, SDHA, SDHAF4, SDHB, SEC23A, SEC24A, SEC24B, SEC24D, SEC61A2, SEC61B, SEC63, SEH1L, SEL1L, SELENOI, SEPSECS, SEPTIN11, SEPTIN2, SEPTIN3, SEPTIN4, SEPTIN7, SERINC1, SERPINB1, SERPINB12, SERPINB13, SF3A1, SFT2D2, SFXN1, SGCB, SGIP1, SGK3, SGSM1, SH2B3, SH3GL3, SH3RF1, SHMT1, SIAH1, SIM1, SIN3A, SIRT1, SIX6, SLC11A2, SLC12A4, SLC12A5, SLC12A6, SLC12A8, SLC17A6, SLC18A2, SLC1A2, SLC20A2, SLC25A1, SLC25A11, SLC25A16, SLC25A20, SLC25A24, SLC25A28, SLC25A3, SLC25A30, SLC25A33, SLC25A35, SLC25A36, SLC27A4, SLC28A1, SLC28A2, SLC30A4, SLC30A7, SLC30A8, SLC33A1, SLC35A1, SLC35B2, SLC35B3, SLC35D1, SLC35G1, SLC37A2, SLC38A11, SLC39A6, SLC39A8, SLC40A1, SLC44A2, SLC44A5, SLC4A7, SLC5A1, SLC5A6, SLC6A12, SLC6A13, SLC6A15, SLC6A5, SLC6A9, SLC71A2, SLC7A3, SLC7A5, SLC8A1, SLC8A3, SLC9A2, SLC9A6, SLC9B2, SLF2, SLIT2, SLK, SMAD1, SMAD4, SMAP2, SMARCA1, SMARCA2, SMARCAD1, SMARCD2, SMARCE1, SMC3, SMIM11, SMIM14, SMU1, SNAP25, SNRK, SNRNP200, SNRPB2, SNRPN, SNTA1, SNX16, SNX27, SNX3, SNX6, SOWAHC, SOX14, SOX6, SPAG1, SPAG6, SPECC1L, SPG21, SPIN4, SPOPL, SPTAN1, SPTB, SPTBN2, SPTLC1, SPTLC3, SQOR, SRC, SRCAP, SRF, SRGAP1, SRI, SRPK2, SRPRA, SRRM1, SRSF1, SRSF10, SRSF5, SRSF7, SSR3, ST7, STAG2, STEAP4, STK17B, STK26, STK32A, STK32B, STK36, STK38, STOM, STOML2, STOML3, STRAP, STRIP1, STRN3, STT3B, STX1B, STX2, STXBP1, STXBP4, SUCLG1, SUCLG2, SUGCT, SUPT16H, SURF4, SUV39H2, SYDE2, SYK, SYN2, SYNE1, SYNJ2, SYT2, SYT4, SYT9, TAF1L, TALDO1, TAOK3, TARS1, TASOR, TBC1D10C, TBC1D14, TBC1D15, TBC1D22B, TBC1D30, TBC1D5, TBC1D9, TBCD, TBL1XR1, TBX15, TBX3, TCERG1, TCF12, TCF7L2, TCP1, TDG, TDRD9, TEAD1, TEC, TEK, TEKT3, TEKT5, TENT5D, TFAP2C, THBS4, THOP1, THRA, TIGAR, TIPIN, TKTL2, TLE3, TLL2, TLN2, TM9SF2, TM9SF3, TM9SF4, TMED10, TMED2, TMED9, TMEM115, TMEM144, TMEM184B, TMEM184C, TMEM245, TMEM259, TMEM41A, TMEM62, TMEM65, TMEM67, TMEM87A, TMEM87B, TMPRSS12, TMPRSS15, TMTC3, TMX3, TNFRSF11B, TNKS, TOP1, TOP2B, TOP3A, TOP3B, TP53BP2, TPH1, TPM1, TPSD1, TRAF3, TRAM2, TRAP1, TRAPPC11, TRAPPC2, TRAPPC6B, TRAPPC8, TRDN, TRIM33, TRIM37, TRIM67, TRIM9, TRIO, TRIP12, TRIP4, TRMT5, TRPC7, TRPM7, TSPYL2, TSSK4, TTBK2, TTC21B, TTC8, TTL, TTLL4, TTLL5, TTLL7, TTN, TUBA1A, TUBA3C, TUBB2B, TUBE1, TUFM, TULP3, TXNDC9, TXNL1, TXNRD1, TYMS, TYW1, U2AF1, U2AF2, UBA1, UBA2, UBA3, UBA5, UBE2D2, UBE2E1, UBE2E2, UBE2E3, UBE2G1, UBE2H, UBE2J2, UBE2R2, UBE3A, UBL3, UBL5, UBQLN1, UBR4, UBR5, UBR7, UBTD2, UCK2, UFSP2, UGDH, UGGT2, UGP2, UNC119B, UNC13B, UNC13C, UNC50, UNK, UPB1, UPF1, UPF2, UPP1, UPRT, UQCRFS1, UROC1, USO1, USP12, USP13, USP15, USP38, USP44, USP7, UTRN, UXS1, VAPA, VASH2, VASP, VCP, VEGFA, VMP1, VPS13C, VPS26B, VPS29, VPS35, VPS35L, VPS4B, VPS53, VSX1, VTI1A, VWA3A, VWA8, WASHC5, WDFY3, WDFY4, WDR19, WDR33, WDR5B, WDR81, WDTC1, WNK1, WSB1, WTAP, WWP1, XCL1, XPA, XPNPEP1, XPNPEP3, XPO1, XPR1, XRN1, XRN2, YBX1, YBX3, YES1, YIPF4, YME1L1, YTHDC1, YTHDF3, YWHAE, YY1, ZBED5, ZBED8, ZBTB49, ZCCHC14, ZDHHC2, ZDHHC20, ZDHHC5, ZDHHC7, ZFAND4, ZFAND6, ZFR, ZFYVE9, ZIC4, ZMYND11, ZNF184, ZNF207, ZNF41, ZNF431, ZNF700, ZNF701, ZNF770, ZNFX1, ZNG1A, ZSWIM5

Column: pone.0034447.s007.xls-Smed_Human_homologousGenes_fina-HGNC_Gene_Abbrev
Genes (1715): A1CF, AAK1, AARS1, AASS, ABCA1, ABCA10, ABCB4, ABCB5, ABCB7, ABCC1, ABCC12, ABCC2, ABCD2, ABCD3, ABCE1, ABCF2, ABCG2, ABCG4, ABHD16B, ABHD3, ABHD5, ABI2, ACAA2, ACACA, ACADS, ACADVL, ACBD3, ACBD5, ACBD7, ACER3, ACLY, ACO2, ACOX3, ACSBG2, ACSL1, ACSL3, ACSL4, ACSS2, ACSS3, ACTN2, ACTR1B, ACTR3, ACVR1B, ACVR2B, ADAM10, ADAM17, ADARB2, ADCY4, ADCY9, ADD1, ADGRG6, ADHFE1, ADIPOR1, ADIPOR2, ADRB1, ADRM1, ADSS2, AFG1L, AFG3L2, AGBL1, AGBL3, AGBL5, AGL, AGO3, AGPS, AHCYL2, AIMP1, AK2, AK7, AK9, AKT3, ALAD, ALAS1, ALDH1A2, ALDH1A3, ALDH3A2, ALDH4A1, ALDH6A1, ALDH7A1, ALDH9A1, ALDOB, ALG2, ALX1, AMDHD1, AMMECR1, AMPD1, AMPD3, AMT, ANK3, ANKAR, ANKRD13A, ANKRD29, ANKRD42, ANKRD50, ANO3, ANO4, ANO5, ANO6, ANP32E, ANXA10, AP1G1, AP1M2, AP1S2, AP2A2, AP2B1, AP2M1, AP2S1, AP3B1, AP3D1, AP3M2, AP3S1, ARCN1, ARF4, ARFGAP2, ARFGEF1, ARG2, ARHGEF6, ARHGEF7, ARHGEF9, ARID3A, ARIH1, ARL1, ARL8B, ARMC3, ARMC8, ARNT, ARPC2, ARPC5L, ASB3, ASCC1, ASCC2, ASCC3, ASF1A, ASH1L, ASL, ASNSD1, ATAD2, ATF1, ATG3, ATG4A, ATG7, ATIC, ATL2, ATOSA, ATP10B, ATP10D, ATP11B, ATP11C, ATP13A1, ATP13A3, ATP1A2, ATP2A2, ATP2B1, ATP2C1, ATP5F1C, ATP6V0A1, ATP6V0C, ATP6V0D1, ATP6V1A, ATP6V1B1, ATP6V1H, ATP7A, ATP8A1, ATP8B1, ATP9A, ATRX, ATXN3L, AURKA, AURKB, B4GALT1, BARHL2, BAZ2B, BBS4, BBS5, BCHE, BCKDHA, BCKDHB, BCL11A, BEST3, BHMT, BICD2, BIRC2, BIRC6, BLTP1, BMPR2, BNC1, BOLL, BORCS5, BPNT1, BPTF, BRAF, BRD3, BRD4, BRDT, BRPF1, BRSK1, BTAF1, BTBD1, BTBD10, BTBD9, BTRC, C16orf46, C1QTNF7, C1QTNF9, C1orf141, C5orf22, C6orf120, CACNA1A, CACNA1D, CACNA1G, CACNA1S, CACNA2D1, CACNA2D4, CACNB1, CALR, CAMK1D, CAMK2G, CAMK4, CAMTA1, CAND1, CAPN6, CAPN9, CAPRIN1, CAPS2, CAPSL, CAPZB, CASD1, CASP6, CASP7, CAT, CCDC102B, CCDC141, CCDC39, CCDC47, CCDC6, CCDC82, CCNL1, CCNYL1, CCR2, CCT2, CCT3, CCT5, CCT7, CD109, CD2AP, CDC14A, CDC27, CDC42BPA, CDC50A, CDC5L, CDCA3, CDH7, CDK1, CDK11A, CDK13, CDK14, CDK17, CDK5, CDK5RAP1, CDK7, CDK8, CDKL4, CDS2, CELF3, CELF4, CEP120, CERT1, CFAP161, CFAP20, CFAP206, CFAP298, CFAP43, CFAP44, CFAP52, CFAP58, CFAP61, CGN, CHD2, CHD4, CHD8, CHD9, CHMP2A, CHMP2B, CHN2, CHRNA3, CHRNA5, CHRNA6, CHRNB3, CIC, CKS1B, CLCN4, CLCN6, CLGN, CLINT1, CLK2, CLK3, CLPB, CLPTM1L, CLPX, CLXN, CMC1, CMPK1, CNKSR2, CNN3, CNNM2, CNOT11, CNOT4, CNOT6, CNOT7, CNOT9, CNTRL, COA4, COA8, COG3, COL11A1, COL17A1, COL19A1, COL1A2, COL24A1, COL3A1, COL4A4, COL4A6, COPA, COPB1, COPB2, COPS5, COQ2, COQ3, COQ7, COQ8A, COX11, COX5A, CPD, CPLX4, CPNE3, CPNE8, CPNE9, CPO, CPOX, CPS1, CPSF4, CPSF6, CPT1B, CRAT, CREB3L1, CRX, CRYM, CS, CSK, CSNK1A1, CSNK1E, CSNK1G3, CSNK2A1, CSTF1, CSTF2T, CSTF3, CTDP1, CTDSP2, CTDSPL, CTDSPL2, CTNNA2, CTNNB1, CTNNBL1, CTR9, CTSB, CTSC, CTSL, CTSV, CTTN, CUL3, CUL4A, CUL5, CYB5B, CYBRD1, CYFIP1, CYP20A1, CYRIB, DAW1, DBX2, DCAF1, DCK, DCLK1, DCLK3, DCTD, DCUN1D1, DDAH1, DDC, DDHD1, DDHD2, DDOST, DDX1, DDX11, DDX18, DDX20, DDX23, DDX27, DDX31, DDX42, DDX46, DDX5, DDX51, DDX55, DEGS1, DENND5B, DEPDC5, DERL2, DGAT1, DGKB, DHODH, DHRS12, DHTKD1, DHX15, DHX30, DHX40, DIDO1, DIP2C, DIS3, DLAT, DLG1, DLX6, DMGDH, DNAAF10, DNAH1, DNAH10, DNAH2, DNAH5, DNAH7, DNAH9, DNAI1, DNAI2, DNAI4, DNAJA1, DNAJA3, DNAJB11, DNAJB14, DNAJB4, DNAJC10, DNAJC12, DNAJC13, DNAJC17, DNAJC19, DNAJC2, DNAJC3, DNAJC5, DNAL1, DNALI1, DNM3, DOCK11, DOCK5, DOCK7, DOP1A, DPAGT1, DPF3, DPM1, DPYD, DPYS, DRC11, DRC5, DRC8, DRG2, DST, DSTYK, DVL3, DYNC1H1, DYNC1I2, DYNC2H1, DYNLL1, DYNLRB2, DYNLT1, DYRK1A, DYRK2, EAPP, ECHS1, EDEM2, EDEM3, EDRF1, EFHC1, EFTUD2, EHD1, EHD3, EIF2S3, EIF3D, EIF3E, EIF3I, EIF3L, EIF3M, EIF4A1, EIF5A, EIF5B, ELAVL2, ELAVL4, ELF2, ELOVL4, ELP3, EML1, EML5, EML6, ENO1, ENOSF1, ENTHD1, ENTPD5, EP300, EPB41L3, EPC1, EPHA1, EPHA6, EPHA7, ERCC3, ERCC6, ERGIC2, ERGIC3, ERH, ERLIN1, ERMP1, ERO1B, ESRP1, ETFB, ETFDH, ETHE1, ETNK1, ETNPPL, ETV1, ETV5, EVI2A, EWSR1, EXOC6, EXT2, EYA3, EYS, F9, FAH, FAM135A, FAM91A1, FANCM, FARP2, FARSB, FAS, FAT1, FAT2, FCGR1A, FCHO2, FECH, FEM1C, FER1L6, FGFR2, FH, FHOD3, FILIP1L, FIP1L1, FKBP4, FKBP5, FLI1, FLNA, FLNC, FLOT2, FLVCR1, FMNL2, FNTA, FOXA2, FOXC2, FOXI1, FOXJ2, FOXK1, FOXN2, FOXN3, FRA10AC1, FRYL, FZD4, G3BP1, G6PC2, GABARAPL1, GABPA, GABRR2, GALC, GALK2, GALNT1, GALNT10, GANC, GART, GAS2L3, GATA2, GATA3, GATA6, GATM, GBA2, GBE1, GCLC, GDI2, GET3, GFI1, GFM1, GFM2, GFPT1, GFRA2, GGPS1, GLB1, GLCE, GLDC, GLI3, GLIPR1L1, GLOD4, GLRX3, GLS, GLUD2, GMDS, GMFB, GMPS, GNAI1, GNAL, GNAO1, GNAQ, GNAS, GNB4, GNL2, GNPDA2, GOLGA2, GORASP2, GPAT4, GPATCH1, GPHN, GPI, GPR107, GPR137C, GRIA2, GRIA4, GRIK3, GRIN2B, GRK3, GRM3, GRPEL2, GSK3B, GSPT1, GSR, GTF2A1, GTF2H2, GTPBP10, GYG1, GYPA, GYS2, HACD2, HACL2, HADH, HADHA, HADHB, HAL, HARS1, HBS1L, HCCS, HCFC1, HCN1, HDAC2, HDAC6, HDAC8, HDAC9, HDHD5, HEATR5A, HEATR5B, HECTD1, HELQ, HERC1, HERC2, HERC4, HEXA, HGD, HGSNAT, HIBADH, HIBCH, HID1, HIPK3, HMGCLL1, HMGCS1, HNF4G, HNRNPA3, HNRNPDL, HNRNPLL, HNRNPU, HOXA4, HOXC10, HPRT1, HSD17B10, HSD17B4, HSDL2, HSP90B1, HSPA5, HUWE1, IARS1, IARS2, ICA1L, IDH1, IDH2, IDH3A, IDH3B, IFIH1, IFT172, IFT38, IFT46, IFT52, IFT57, IFT70A, IFT80, IFT88, IKBIP, IL9, IL9R, IMPDH1, ING5, INO80, INPP5J, IPO5, IQCH, IQGAP1, IRX6, ISL1, ISY1, ITCH, ITGA6, ITGB1, ITK, ITPKB, ITPR2, ITSN2, IVD, JADE3, JMJD6, KAT2B, KAT5, KAT6B, KAT8, KATNA1, KATNAL1, KATNIP, KCNA1, KCNA7, KCNAB1, KCNAB2, KCNB2, KCNC1, KCNC2, KCNC3, KCND1, KCND3, KCNH7, KCNH8, KCNIP1, KCNK1, KCNK10, KCNK9, KCNN2, KCNQ2, KCNQ5, KCNT2, KDELR2, KDM2A, KDM2B, KDM3A, KDM4C, KDM5B, KDM6A, KIAA0513, KIF1B, KIF21A, KIF26A, KIF27, KIF2A, KIF3A, KIF3B, KIF5A, KIF6, KIF7, KIFAP3, KIZ, KLF3, KLHL2, KLHL20, KMO, KMT2E, KPNB1, KYAT3, LAMA3, LAMB1, LAMC1, LARGE1, LARP1, LARP1B, LARS2, LDB1, LDHC, LEF1, LETM2, LHX9, LIAS, LIG1, LIMK1, LIMS1, LIN7C, LIN9, LIPF, LMAN1, LMBRD2, LMNB1, LMO3, LNPEP, LONP2, LOXHD1, LPA, LPCAT1, LPIN2, LRCH3, LRRC32, LRRC34, LRRC39, LRRC49, LRRC58, LRRC7, LRRC8B, LRRIQ1, LRSAM1, LRWD1, LSG1, LSM14B, LTA4H, LUC7L, MACO1, MADD, MAGEB4, MAGI2, MAGT1, MAK, MAN1A1, MAN2A1, MANEA, MAP2K2, MAP2K4, MAP2K5, MAP3K13, MAP3K3, MAP3K5, MAP4K4, MAP4K5, MAPK1, MAPK8, MAPKAPK2, MAPRE2, MARF1, MARK2, MARK3, MAST3, MAT2A, MBTPS1, MCAT, MCCC1, MCEE, MCM2, MCM3, MCM4, MCTP2, MCTS1, MCU, MDH1, MDN1, ME1, ME2, MED13, MEF2D, MEGF9, MEIS1, MEIS2, METTL14, METTL3, METTL8, MFSD1, MFSD11, MFSD6, MIB1, MICU1, MKNK1, MMAA, MMP3, MMUT, MNS1, MOB1A, MOGS, MORN5, MPC1, MPC2, MPDZ, MPI, MRPS9, MSH2, MSH4, MSH6, MSI2, MSN, MSRB3, MSX2, MTA3, MTHFD1, MTHFD1L, MTIF2, MTM1, MTMR3, MTMR6, MTOR, MTR, MTREX, MYCN, MYH10, MYH3, MYH6, MYL12B, MYL5, MYNN, MYO1D, MYO1E, MYO5C, MYO6, MYO7A, MYO9A, MYOF, NAA16, NABP1, NADK2, NAE1, NAMPT, NAP1L1, NAPEPLD, NARS1, NAV3, NBEA, NBEAL1, NCALD, NCAPH, NCBP1, NDUFA12, NDUFA5, NDUFA9, NDUFS1, NDUFS2, NDUFS8, NDUFV1, NDUFV2, NEB, NEDD4L, NEK1, NEK11, NEK7, NET1, NEXMIF, NF1, NFIA, NFIL3, NFS1, NFXL1, NFYB, NIPA2, NIPAL1, NIPBL, NKX6-1, NLK, NLRP10, NLRP14, NME9, NMNAT1, NMT2, NNT, NOAZFP, NOVA1, NPEPPS, NPLOC4, NPM1, NPR1, NPR2, NR4A3, NR5A2, NRG4, NRP1, NSD1, NSF, NT5C2, NT5C3A, NUBPL, NUCB2, NUDT21, NUDT6, NUDT9, NUMB, OAT, OCA2, ODAD2, OGA, OGDHL, OLA1, ONECUT1, OPA1, OPLAH, ORC1, ORMDL1, OSBP, OSBPL11, OSBPL1A, OSBPL2, OSBPL3, OSBPL9, OSR2, OSTF1, OTP, OTUD7B, OTX2, OVOL1, OVOL2, OXCT1, P4HB, PABPC1, PAH, PAICS, PAK3, PAK5, PAPOLG, PAPSS1, PARD6B, PARG, PARP11, PARP4, PAX6, PAX8, PBRM1, PBX3, PCBD2, PCBP3, PCCA, PCDH11X, PCDHAC2, PCDHB11, PCDHGC3, PCIF1, PCK1, PCK2, PCMT1, PCNX1, PCSK1, PCSK2, PCSK5, PCYT2, PDCD4, PDE11A, PDE1A, PDE2A, PDE7A, PDHA1, PDHB, PDIA4, PDIA5, PDK1, PDK3, PDS5B, PEDS1, PEPD, PFAS, PFKFB2, PFKM, PGD, PGM2, PGM3, PGRMC2, PHACTR1, PHACTR2, PHF12, PHKA2, PHTF1, PHYKPL, PI4K2B, PI4KB, PIAS1, PICALM, PICK1, PIEZO1, PIF1, PIGA, PIGG, PIGK, PIGN, PIGS, PIK3C2A, PIK3C3, PIK3R3, PIM1, PIM3, PIP4K2A, PIP4P1, PIP5K1B, PISD, PITPNA, PITPNB, PITPNM1, PITRM1, PITX2, PIWIL4, PKD2, PKD2L2, PKM, PKN2, PLAC8, PLCB4, PLCE1, PLCL1, PLD1, PLEKHF2, PLK1, PLK4, PLOD2, PLPP1, PLPP2, PLS1, PLSCR3, PLSCR5, PM20D2, PMM1, PMPCA, PMPCB, POGLUT3, POLA1, POLK, POLR2A, POLR2B, POLR2C, POLRMT, POU2F3, POU6F2, PPARG, PPFIA1, PPFIA2, PPIC, PPIL2, PPIL3, PPIL6, PPIP5K2, PPM1A, PPM1B, PPM1D, PPME1, PPP1CB, PPP1R12A, PPP1R16B, PPP1R9A, PPP2CA, PPP2R1B, PPP2R2B, PPP2R3A, PPP2R3C, PPP2R5C, PPP2R5D, PPP3CB, PPP3R1, PPP4C, PRDM1, PRDX2, PRDX4, PRG4, PRKACA, PRKAG1, PRKAR1A, PRKCD, PRKCG, PRKG1, PRKX, PRMT5, PROS1, PROX2, PRP4K, PRPF40A, PRPS2, PRPSAP2, PRR14L, PSEN1, PSMA1, PSMC5, PSMC6, PSMD11, PTBP3, PTCD1, PTDSS2, PTEN, PTF1A, PTK7, PTPN11, PTPN9, PTPRA, PTPRD, PTPRN2, PTPRR, PTPRS, PUM2, PYGB, PYROXD1, RAB10, RAB11A, RAB1A, RAB1B, RAB27B, RAB2A, RAB2B, RAB30, RAB33B, RAB3C, RAB3D, RAB4A, RAB5A, RAB5B, RAB6A, RAB7A, RABGAP1, RABGAP1L, RABGGTB, RABL6, RAC3, RAD54B, RAD54L, RALA, RANBP3L, RAPGEF4, RARS1, RASGRF2, RBBP5, RBKS, RBM17, RBM24, RBM46, RBMS1, RBX1, RCN1, RCOR3, RECQL5, REEP5, RELCH, RER1, REV1, RFC2, RFC3, RFC4, RFX3, RGS13, RGS17, RHAG, RHBG, RHOA, RHOT1, RIC1, RIMBP2, RIMS3, RNF128, RNF133, RNF150, RNF19B, RNF2, RNF20, RNF44, RNF5, RNF7, RNGTT, ROS1, RP2, RPE, RPIA, RPL11, RPL19, RPL26L1, RPL27A, RPL3, RPN1, RPP38, RPS14, RPS5, RPS6KA3, RPS9, RPTOR, RPUSD1, RRM1, RSPH3, RSPH4A, RSPRY1, RSU1, RTCB, RTN1, RTN4, RUVBL1, RXRB, RYK, RYR2, RYR3, SACM1L, SAMD13, SAMD4B, SARDH, SCAF8, SCAI, SCAMP5, SCCPDH, SCN1A, SCN8A, SCO1, SCRT1, SCYL2, SDHA, SDHAF4, SDHB, SEC23A, SEC24A, SEC24B, SEC24D, SEC61A2, SEC61B, SEC63, SEH1L, SEL1L, SELENOI, SEPSECS, SEPTIN11, SEPTIN2, SEPTIN3, SEPTIN4, SEPTIN7, SERINC1, SERPINB1, SERPINB12, SERPINB13, SF3A1, SFT2D2, SFXN1, SGCB, SGIP1, SGK3, SGSM1, SH2B3, SH3GL3, SH3RF1, SHMT1, SIAH1, SIM1, SIN3A, SIRT1, SIX6, SLC11A2, SLC12A4, SLC12A5, SLC12A6, SLC12A8, SLC17A6, SLC18A2, SLC1A2, SLC20A2, SLC25A1, SLC25A11, SLC25A16, SLC25A20, SLC25A24, SLC25A28, SLC25A3, SLC25A30, SLC25A33, SLC25A35, SLC25A36, SLC27A4, SLC28A1, SLC28A2, SLC30A4, SLC30A7, SLC30A8, SLC33A1, SLC35A1, SLC35B2, SLC35B3, SLC35D1, SLC35G1, SLC37A2, SLC38A11, SLC39A6, SLC39A8, SLC40A1, SLC44A2, SLC44A5, SLC4A7, SLC5A1, SLC5A6, SLC6A12, SLC6A13, SLC6A14, SLC6A15, SLC6A5, SLC6A9, SLC71A2, SLC7A3, SLC7A5, SLC8A1, SLC8A3, SLC9A2, SLC9A6, SLC9B2, SLF2, SLIT2, SLK, SMAD1, SMAD4, SMAP2, SMARCA1, SMARCA2, SMARCAD1, SMARCD2, SMARCE1, SMC3, SMIM11, SMIM14, SMU1, SNAP25, SNRK, SNRNP200, SNRPB2, SNRPN, SNTA1, SNX16, SNX27, SNX3, SNX6, SOWAHC, SOX14, SOX6, SPAG1, SPAG6, SPECC1L, SPG21, SPIN4, SPOPL, SPTAN1, SPTB, SPTBN2, SPTLC1, SPTLC3, SQOR, SRC, SRCAP, SRF, SRGAP1, SRI, SRPK2, SRPRA, SRRM1, SRSF1, SRSF10, SRSF5, SRSF7, SSR3, ST7, STAG2, STEAP4, STK17B, STK3, STK32A, STK32B, STK36, STK38, STOM, STOML2, STOML3, STRAP, STRIP1, STRN3, STT3B, STX1B, STX2, STXBP1, STXBP4, SUCLG1, SUCLG2, SUGCT, SUPT16H, SURF4, SUV39H2, SYDE2, SYK, SYN2, SYNE1, SYNJ2, SYT2, SYT4, SYT9, TAF1L, TALDO1, TAOK3, TARS1, TASOR, TBC1D10C, TBC1D14, TBC1D15, TBC1D22B, TBC1D30, TBC1D5, TBC1D9, TBCD, TBL1XR1, TBX15, TBX3, TCERG1, TCF12, TCF7L2, TCP1, TDG, TDRD9, TEAD1, TEC, TEK, TEKT3, TEKT5, TENT5D, TFAP2C, THBS4, THOP1, THRA, TIGAR, TIPIN, TKTL2, TLE3, TLL2, TLN2, TM9SF2, TM9SF3, TM9SF4, TMED10, TMED2, TMED9, TMEM115, TMEM144, TMEM184B, TMEM184C, TMEM185A, TMEM245, TMEM259, TMEM41A, TMEM62, TMEM65, TMEM67, TMEM87A, TMEM87B, TMPRSS12, TMPRSS15, TMTC3, TMX3, TNFRSF11B, TNKS, TOP1, TOP2B, TOP3A, TOP3B, TP53BP2, TPH1, TPM1, TPSD1, TRAF3, TRAM2, TRAP1, TRAPPC11, TRAPPC2, TRAPPC6B, TRAPPC8, TRDN, TRIM33, TRIM37, TRIM67, TRIM9, TRIO, TRIP12, TRIP4, TRMT5, TRPC7, TRPM7, TSPYL2, TSSK4, TTBK2, TTC21B, TTC8, TTL, TTLL4, TTLL5, TTLL7, TTN, TUBA1A, TUBA3C, TUBB2B, TUBE1, TUFM, TULP3, TXNDC9, TXNL1, TXNRD1, TYMS, TYW1, U2AF1, U2AF2, UBA1, UBA2, UBA3, UBA5, UBE2D2, UBE2E1, UBE2E2, UBE2E3, UBE2G1, UBE2H, UBE2J2, UBE2NL, UBE2R2, UBE3A, UBL3, UBL5, UBQLN1, UBR4, UBR5, UBR7, UBTD2, UCK2, UFSP2, UGDH, UGGT2, UGP2, UNC119B, UNC13B, UNC13C, UNC50, UNK, UPB1, UPF1, UPF2, UPP1, UPRT, UQCRFS1, UROC1, USO1, USP12, USP13, USP15, USP38, USP44, USP7, UTRN, UXS1, VAPA, VASH2, VASP, VCP, VEGFA, VMP1, VPS13C, VPS26B, VPS29, VPS35, VPS35L, VPS4B, VPS53, VSX1, VTI1A, VWA3A, VWA8, WASHC5, WDFY3, WDFY4, WDR19, WDR33, WDR5B, WDR81, WDTC1, WNK1, WSB1, WTAP, WWP1, XCL1, XPA, XPNPEP1, XPNPEP3, XPO1, XPR1, XRN1, XRN2, YBX1, YBX3, YES1, YIPF4, YME1L1, YTHDC1, YTHDF3, YWHAE, YY1, ZBED5, ZBED8, ZBTB49, ZCCHC14, ZDHHC2, ZDHHC20, ZDHHC5, ZDHHC7, ZFAND4, ZFAND6, ZFR, ZFYVE9, ZIC4, ZMYND11, ZNF184, ZNF207, ZNF224, ZNF41, ZNF431, ZNF700, ZNF701, ZNF770, ZNFX1, ZNG1A, ZNG1F, ZSWIM5

Column: pone.0034447.s015.xls-hESC_UP_X1_95_geneNames-Unnamed_1
Caption: we found that expression of 95 genes was conserved in X1 neoblasts and hESCs (**Table S4**)  S. mediterranea-Human orthologs expressed in X1 neoblast and embryonic stem cell populations.(XLS)  Click here for additional data file
Genes (95): AFG3L2, AHCYL2, AMT, ATIC, AURKA, BCL11A, BRPF1, BTBD1, CDK5, CHD8, CLUH, CNOT4, CNOT9, COQ8A, CPNE9, CPT1B, CUL3, DCTD, DDX11, DDX46, EIF3D, ERGIC3, FIP1L1, FOXA2, FOXN3, FRA10AC1, GART, GATA6, GFM1, HCCS, HNRNPLL, KDM4C, KDM6A, KLC1, LARS2, LRCH3, LUC7L, MAN2A1, MDN1, METTL3, METTL8, MKNK1, MSH6, MTHFD1, MTIF2, NAP1L1, NDUFS8, NFS1, NOAZFP, NPM1, NUDT6, OLA1, PCBP3, PCMT1, PFKFB2, PGM3, PIF1, PIP5K1B, PITPNM1, PMPCB, POLRMT, PPM1B, PPP1R12A, PPP2R2B, PPP4C, PRMT5, PRP4K, PRPSAP2, PSMA1, PTPN9, RPP38, RPS14, SCAF8, SCO1, SHMT1, SIRT1, SLC4A7, SLC7A5, SNRPB2, SNRPN, SNX27, SOWAHC, SRSF5, TMTC3, TXNRD1, U2AF1, UBE2G1, UBR7, UPRT, USP15, USP44, VWA8, XPNPEP3, ZFAND6, ZNF207

Column: pone.0034447.s015.xls-hESC_UP_X1_95_geneNames-Unnamed_2
Genes (94): AFG3L2, AHCYL2, AMT, ATIC, AURKA, BCL11A, BRPF1, BTBD1, CDK5, CHD8, CNOT4, CNOT9, COA8, COQ8A, CPNE9, CPT1B, CUL3, DCTD, DDX11, DDX46, EIF3D, ERGIC3, FIP1L1, FOXA2, FOXN3, FRA10AC1, GART, GATA6, GFM1, HCCS, HNRNPLL, KDM4C, KDM6A, LARS2, LRCH3, LUC7L, MAN2A1, MDN1, METTL3, METTL8, MKNK1, MSH6, MTHFD1, MTIF2, NAP1L1, NDUFS8, NFS1, NOAZFP, NPM1, NUDT6, OLA1, PCBP3, PCMT1, PFKFB2, PGM3, PIF1, PIP5K1B, PITPNM1, PMPCB, POLRMT, PPM1B, PPP1R12A, PPP2R2B, PPP4C, PRMT5, PRP4K, PRPSAP2, PSMA1, PTPN9, RPP38, RPS14, SCAF8, SCO1, SHMT1, SIRT1, SLC4A7, SLC7A5, SNRPB2, SNRPN, SNX27, SOWAHC, SRSF5, TMTC3, TXNRD1, U2AF1, UBE2G1, UBR7, UPRT, USP15, USP44, VWA8, XPNPEP3, ZFAND6, ZNF207
